Gene lists read by software from the paper's tables and supplementary files (Rummagene). Names were converted to human gene symbols, whatever the organism studied; row order is not kept.

Genes (10): CACNA1C, GJA1, KCNE1, KCNE2, KCNE3, KCNE4, KCNH2, KCNJ2, KCNQ1, SCN5A
Column: 41467_2022_Article_28418.nxml--Gene
Caption: strand synthesis system (Invitrogen). After reverse transcription, the amount of cDNA was adjusted to **1**  qPCR primersKCNQ1AntisenseKCNH2KCNE1KCNE2KCNE3KCNE4KCNJ2CACNA1CSCN5AGJA118S ribosomal RNA loading control:

Paper: PMC8837660
